Paper: PMC12036939
Source: Rummagene, which extracts columns of genes from supplementary tables. Genes are given as human symbols even where the study used another organism, and not in the table's order.

Column: pone.0321618.s006.docx-1-Unnamed_0
Genes (5): CD36, GP5, GTPBP1, GP2, GP6

Column: pone.0321618.s006.docx-5-ขอให_ท_านอ_านแล_วเล_อกวงกลมเพ_ยงหน_งหมายเลขในแต_ละห_วข_อ_ตามความร_ส_กของท_าน_ในระยะ_7_ว_นท_ผ_านมาท_านร_ส_กว_าเป_นอย_างไรบ_าง
Genes (5): C3, C6, C5, C2, C4A
